Gene lists read by software from the paper's tables and supplementary files (Rummagene). Names were converted to human gene symbols, whatever the organism studied; row order is not kept.

Genes (42): LAT ACAP1 TBC1D10C BCL11B VAMP1 PARP15 ARRDC5 ZAP70 TOGARAM2 TTC24 STAT4 GSDMB INTS6L FAM111A ARHGAP9 TMC8 DDB1 SAMD3 KLRK1 ZNF700 RUFY4 PVRIG CLK4 APOBEC3G ZNF80 TFAP2E XAF1 APOBEC3D PARVG SCML4 TSPAN32 SEPTIN1 HEATR9 APOBEC3H SYTL1 CARMIL2 CTRL GFI1 TRAF5 UNC13D TCERG1 ERMN
Column: main.nxml-Table_2-Correlated_Gene

Genes (42): TMC8 APOBEC3H DDB1 ANKLE1 SPDYA ZNF83 TOGARAM2 FAM13A ACAP1 PARP15 ARRDC5 STAT4 CTRL TRAF5 ZNF80 SYTL1 XAF1 TCERG1 FAM111A IDO2 TBX19 N4BP2L2 TFAP2E IFT25 BCL11B SEPTIN1 FNBP4 SAMD3 CARMIL2 PARVG ZNF700 LAT INTS6L GSDMB KLRK1 PVRIG FAM186A CLK4 ARHGAP9 GCNA ARHGEF39 ZAP70
Column: main.nxml-Table_3-Correlated_Gene

Paper: PMC10950488
